Paper: PMC4085003
Gene lists read by software from the paper's tables and supplementary files (Rummagene). Names were converted to human gene symbols, whatever the organism studied; row order is not kept.

Column: pone.0101695.s001.docx-0-Gene_Symbol
Caption: shown in Figure 1. Information for all selected genes and SNPs is shown in **Table S1**  90 candidate genes in the SNPs selection flow. (DOCX)  Click here for additional data file
Genes (89): CALM1 CALM2 CALM3 CD14 CHUK DLG4 EGFR EIF2AK2 ELK1 FADD FOS GNAS GNB1 GNGT1 GRB2 GRIN1 GRIN2A GRIN2B GRIN2C GRIN2D HRAS IGF1R IKBKB IL1A IRAK1 JUN LY96 MAP2K1 MAP2K2 MAP2K3 MAP2K4 MAP2K6 MAP3K1 MAP3K14 MAP3K7 MAPK1 MAPK14 MAPK3 MAPK8 MKNK1 MKNK2 MYC MYD88 NFKB1 NFKBIA NGF NGFR NOS1 PDGFRA PGLYRP1 PPARA PPP2CA PPP3CA PPP3CB PPP3CC PRKACB PRKACG PRKAR1A PRKAR1B PRKAR2A PRKAR2B PRKCA PRKCB PTPRR RAF1 RIPK1 RPS6KA1 RPS6KA5 SHC1 SOS1 SRC STAT3 TAB1 TAB2 TIRAP TLR10 TLR2 TLR3 TLR4 TLR6 TLR7 TLR9 TNF TNFAIP3 TNFRSF1A TNFRSF1B TOLLIP TRADD TRAF6

Column: pone.0101695.s003.docx-0-Gene
Caption: for all selected genes and SNPs is shown in Table S1, Table S2 and **Table S3**  16 potential functional SNPs in the SNPs selection flow. (DOCX)  Click here for additional data file
Genes (14): CD14 IRAK1 MAP3K7 MAPK1 MAPK14 MAPK3 MYD88 TAB2 TLR4 TLR6 TLR7 TNF TOLLIP TRAF6

Column: pone.0101695.pdf-0-Unnamed_0; pone.0101695.pdf-2-Gene_name
Genes (6): MAP3K7 MAPK14 MYD88 TLR4 TLR6 TRAF6
